Paper: PMC13678090
Source: Rummagene, which extracts columns of genes from supplementary tables. Genes are given as human symbols even where the study used another organism, and not in the table's order.

Column: mmc1.xlsx-IGP_quant-Gene_name; mmc1.xlsx-Site_quant-Gene_name; mmc1.xlsx-IGP_Pep_quant-Gene_name
Genes (524): A2M, ABCB1, ABCC5, ACAA2, ACP2, ADAM10, ADAM15, ADAM17, ADAM22, ADAM9, ADGRE5, ADGRG6, ADGRL2, AGA, AKAP8, ALCAM, ANO6, ANPEP, ANTXR1, APMAP, APOB, APOD, ART3, ASAH1, ATF6, ATF6B, ATG9A, ATP1B1, ATP1B3, ATP6AP1, ATP6V0A1, ATP6V0E1, ATRN, ATXN1L, ATXN7L2, B3GALNT2, BICRAL, BRWD1, BSCL2, BSG, BST1, BTD, BTF3, BTN3A3, CACNA2D1, CADM1, CADM4, CALR, CALU, CAPN2, CCDC126, CCP110, CD109, CD151, CD164, CD276, CD40, CD44, CD46, CD47, CD55, CD59, CD63, CD70, CD74, CD82, CD96, CDC20, CDC50A, CDH13, CDH2, CELSR1, CEMIP2, CERS2, CERS5, CHST10, CHST11, CHST3, CLN5, CLPTM1, CLPTM1L, CLU, CNPY3, CNTNAP1, COL5A2, COL6A1, COL6A2, COLGALT1, CPD, CREG1, CRELD2, CRTAP, CSPG4, CTSA, CTSB, CTSC, CTSF, CTSL, CXADR, DCBLD2, DDX41, DEK, DENND2B, DLG1, DNAJB11, DNASE1L1, DPP7, DPY19L4, DSG2, ECE1, ECI1, EDC4, EGFR, ELOVL4, EMC10, EMD, EMILIN1, EMP3, ENG, ENPP4, EOGT, EPHA2, EPHB2, EPHB4, ERAP1, ERAP2, ERBB2, ERBB3, ERGIC2, ERLIN2, ERMP1, ERO1A, EVI5L, FAM171A1, FAM171A2, FAM234A, FAM234B, FAS, FAT1, FBF1, FBXL4, FGD4, FGFRL1, FKBP10, FKBP9, FZD10, GAA, GABRA1, GALNS, GBA1, GDE1, GGCX, GGH, GGT7, GLA, GLB1, GLG1, GLMP, GLT8D1, GNPTAB, GNPTG, GNS, GOLM1, GOLM2, GPAA1, GPC1, GPD2, GPNMB, GPR107, GRN, GTPBP8, GTSF1, GUF1, GUSB, GXYLT1, H6PD, HCAR1, HCFC1, HECTD2, HEXA, HEXB, HLA-B, HLA-C, HLA-DPA1, HLA-DPB1, HLA-DQB2, HLA-DRA, HLA-DRB4, HLA-E, HMCN1, HMCN2, HNRNPA1L3, HNRNPAB, HNRNPC, HNRNPL, HNRNPU, HSP90AB1, HSP90B1, HSPA8, HYOU1, ICAM1, ICAM5, IDUA, IFNAR1, IFNAR2, IFNGR1, IGF2R, IGSF3, IGSF8, IL13RA2, IL17RA, IL6ST, ILF3, INSR, IRAK4, ITFG1, ITGA1, ITGA2, ITGA3, ITGA4, ITGA5, ITGA6, ITGA7, ITGA9, ITGAV, ITGB1, ITGB3, ITGB5, ITPR1, ITPR3, ITPRIP, IWS1, JMJD8, KAT7, KHDC4, KIAA0319, KIAA0319L, KIAA1217, KLK11, L1CAM, L1TD1, LAMA4, LAMA5, LAMB1, LAMC1, LAMP1, LAMP2, LAMP3, LARP4, LAS1L, LDLR, LEMD3, LGALS3BP, LGMN, LIPA, LMAN2, LMBRD1, LNPEP, LOXL3, LOXL4, LRP1, LRP8, LRPAP1, LRRC4B, LRRC8A, LSAMP, LTBR, MAN1A1, MAN2B1, MAN2B2, MAP1B, MARK4, MCAM, MEGF6, MEGF8, MELTF, MET, MFGE8, MIA3, MICA, MICB, MINPP1, MME, MOGS, MPZL1, MR1, MRC2, MT2A, MTMR8, MYORG, NADSYN1, NAGA, NAGLU, NCEH1, NCLN, NCSTN, NECTIN1, NECTIN3, NEO1, NFYC, NKRF, NLGN4X, NMNAT1, NOMO3, NPC1, NPTN, NT5E, NUCLEOLIN, NUDCD2, NUFIP2, NUP210, OGFOD3, OS9, OSMR, OSTM1, P2RX4, P3H1, P3H3, P3H4, P4HA1, P4HA2, PANX1, PCBP2, PCDHB7, PCDHGC3, PCYOX1, PDLIM5, PGAP3, PGAP6, PHF6, PHOX2B, PICALM, PIGT, PKP2, PLAUR, PLBD1, PLBD2, PLD3, PLK4, PLOD1, PLOD2, PLOD3, PLPP1, PLPP2, PLTP, PLXNA1, PLXNB2, POFUT1, POFUT2, POGLUT1, POGLUT2, POGLUT3, POLR1B, POMK, POMT1, POMT2, PON2, PPT1, PPT2, PRCP, PRKCSH, PRNP, PRODH, PSAP, PSAT1, PTDSS2, PTGFRN, PTK7, PTPRF, PTPRG, PTPRJ, PTPRS, PTTG1IP, PUM1, PVR, RALGAPA2, RALY, RAPH1, RASIP1, RCN1, RCN3, RECK, RHBDF1, RHBDF2, RNASET2, RNF13, RNF149, ROR1, RPN1, RPN2, RPRD2, S1PR1, S1PR2, SAP30BP, SCARA5, SCARB1, SCARB2, SCPEP1, SDK2, SEL1L, SEMA3B, SEMA3C, SEMA4B, SEMA4C, SERPINA3, SERPINE2, SERPINH1, SETD2, SEZ6L2, SGIP1, SGPL1, SGSH, SHROOM3, SIAE, SIGLEC16, SIL1, SIRPA, SLC11A2, SLC12A7, SLC12A9, SLC15A4, SLC17A5, SLC22A5, SLC26A2, SLC29A1, SLC2A1, SLC37A3, SLC39A10, SLC39A14, SLC39A6, SLC3A2, SLC43A3, SLC44A2, SLC46A1, SLC4A2, SLC4A7, SLC6A6, SLC7A1, SLC7A2, SLC8B1, SLCO4A1, SND1, SNRPD3, SORCS1, SORT1, SP9, SPATS2L, SPPL2B, SRCAP, SRPRA, SSR1, SSR2, ST3GAL1, ST3GAL4, STT3B, SUCO, SUMF1, SUN1, SUN2, SUSD2, SYPL1, TASOR, TCEA1, TENM3, TFRC, TGFB1, TGOLN2, TGS1, THBS1, THY1, TIMP1, TIMP3, TLR3, TLR8, TM2D1, TM2D3, TM9SF3, TMED4, TMED9, TMEM106B, TMEM131, TMEM245, TMEM59, TMEM87A, TMEM87B, TMPO, TMPRSS15, TMX3, TNC, TNRC6A, TNRC6C, TNXB, TOR1A, TOR1AIP1, TOR1AIP2, TP53BP1, TPBG, TPP1, TSPAN13, TSPAN3, TSPAN6, TTYH3, TUBB, TUBB2A, TUBB8, TWSG1, TXNDC16, TYMS, UBQLN2, UGGT1, UGGT2, UGT8, USP28, VASN, VMP1, VTN, WDR12, WNT5A, YWHAE, ZBTB26, ZBTB38, ZCCHC4, ZHX1, ZNF384
